Source: Rummagene, which extracts columns of genes from supplementary tables. Genes are given as human symbols even where the study used another organism, and not in the table's order.

Genes (283): ABL1, ADNP, AHDC1, ALG13, AMER1, ANKRD11, AP2S1, ARF1, ARID1A, ARID1B, ARID2, ASH1L, ASXL1, ASXL2, ASXL3, ATP1A3, ATP6V0A1, ATP6V1A, AUTS2, BCL11A, BCL11B, BCOR, BRAF, BRPF1, CACNA1A, CACNA1C, CACNA1E, CACNA1G, CAMTA1, CASK, CDK13, CDK8, CDKL5, CERT1, CHAMP1, CHD2, CHD3, CHD4, CHD7, CHD8, CLCN4, CLTC, CNKSR2, CNOT3, COL4A1, CREBBP, CSNK2A1, CSNK2B, CTBP1, CTCF, CTNNB1, CTNND1, CUL3, CUL4B, DCX, DDX3X, DEAF1, DHDDS, DLG4, DNM1, DNM1L, DNMT3A, DPF2, DSP, DYNC1H1, DYRK1A, EBF3, EEF1A2, EEF2, EFTUD2, EHMT1, EP300, FBN1, FBXO11, FBXW7, FGFR2, FGFR3, FOSL2, FOXG1, FOXP1, FOXP2, GABRA1, GABRB2, GABRB3, GATA3, GATAD2B, GIGYF1, GLI3, GNAI1, GNAO1, GNAS, GNB1, GNB2, GRIA2, GRIN1, GRIN2A, GRIN2B, GSK3B, H1-4, H2AC6, H3-3A, H4C5, HDAC8, HECW2, HIVEP2, HK1, HNRNPD, HNRNPK, HNRNPU, HRAS, HUWE1, IQSEC2, IRF2BPL, ITPR1, KANSL1, KAT6A, KAT6B, KCNA2, KCNB1, KCND3, KCNH1, KCNQ2, KCNQ3, KCNT1, KDM5B, KDM5C, KDM6A, KDM6B, KIDINS220, KIF11, KIF1A, KIF5C, KMT2A, KMT2B, KMT2C, KMT2D, KMT2E, KMT5B, KRAS, LZTR1, MAGEL2, MAP2K1, MAP3K7, MBD5, MECP2, MED12, MED13L, MEF2C, MIB1, MN1, MOBP, MORC2, MSL2, MSL3, MYCN, MYT1L, NAA10, NAA15, NACC1, NDUFB11, NEXMIF, NF1, NFIA, NFIX, NONO, NR2F1, NSD1, NSD2, ODC1, OTX2, PACS1, PACS2, PBX1, PCBP2, PCDH19, PDHA1, PHF12, PHF21A, PHF6, PHIP, PIK3CA, PIK3R1, PIK3R2, POGZ, POLR3B, POU3F3, PPM1D, PPP1CB, PPP2R1A, PPP2R5D, PRPF8, PRR12, PSMC5, PTCH1, PTCHD1, PTEN, PTPN11, PUF60, PURA, QRICH1, RAB14, RAC1, RAI1, RFX7, RHOBTB2, RIT1, RPS6KA3, SATB2, SCN1A, SCN2A, SCN8A, SEMA6B, SET, SETBP1, SETD1A, SETD1B, SETD2, SETD5, SHANK3, SHOC2, SIN3A, SKI, SLC2A1, SLC6A1, SMAD4, SMAD6, SMARCA2, SMARCA4, SMARCB1, SMC1A, SMC3, SON, SOX10, SOX11, SOX2, SOX5, SPAST, SPEN, SPTAN1, SRCAP, SRRM2, STAG2, STXBP1, SYNCRIP, SYNGAP1, SYT1, TAB2, TAF1, TAOK1, TBL1XR1, TBR1, TCF20, TCF3, TCF4, TCF7L2, TFE3, TLK2, TNRC6B, TRAF7, TRIO, TRIP12, TRPM3, U2AF2, UBE3A, USP9X, VAMP2, WAC, WDR26, WDR37, WDR45, YY1, ZBTB18, ZBTB20, ZBTB7A, ZC4H2, ZEB2, ZFHX3, ZFHX4, ZMIZ1, ZMYM2, ZMYND11, ZNF148, ZNF292
Column: 41467_2021_25532_MOESM9_ESM.xlsx-Supplementary_Data_6-Gene_symbol
Caption: genes were identified from the Deciphering Developmental Disorders study14. In that study, 180 and 15**6**  Supplementary Data 6

Genes (9): AUTS2, CSNK2A1, GRIA3, KLHL20, KMT2D, NF1, RUNX3, SCN2A, SLC6A1
Column: 41467_2021_25532_MOESM6_ESM.xlsx-Supplementary_Data_3-Gene; 41467_2021_25532_MOESM7_ESM.docx-0-Gene_ID
Caption: who carried a de novo variant from the NDD primary variant set (Supplementary Data **3**)  Supplementary Data 3

Genes (5): CSNK2A1, GRIA3, KLHL20, NF1, RUNX3
Column: 41467_2021_Article_25532.nxml--Gene_symbol

Genes (29): BRSK2, CNTNAP5, COL2A1, CUX2, DLGAP1, DPYSL2, EBF1, FBXO11, FGFR1, FZD4, GABRB1, GRIA1, HRAS, IPO13, IRF4, ITSN1, KLHL20, KMT2C, MID1, NFYB, OTUD7A, PSMC4, QRICH1, SETD1A, SLC4A4, SLC6A1, SSBP3, TRAF7, ZYG11B
Column: 41467_2021_25532_MOESM5_ESM.xlsx-Supplementary_Data_2-Gene
Caption: primary variant set and schizophrenia using exome sequencing data from 4070 schizophrenia cases and 571**2**  Supplementary Data 2

Genes (11): CNOT1, FAM53A, GRIA3, KLHL20, NF1, NISCH, PDCD11, PML, POC1A, RUNX3, SLC24A2
Column: 41467_2021_25532_MOESM4_ESM.xlsx-Supplementary_Data_1-Gene_symbol
Caption: variants observed as de novo mutations in NDD studies (defined hereafter as NDD variants), **1**  Supplementary Data 1

Paper: PMC8429694
